Paper: PMC8355986
Source: Rummagene, which extracts columns of genes from supplementary tables. Genes are given as human symbols even where the study used another organism, and not in the table's order.

Column: DataSheet_2.docx-0-Species
Caption: Detection System. Primers were purchased from IDT or Qiagen and can be found in **Supplemental Table 1**  Click here for additional data file
Genes (15): ADIPOQ, COL1A1, COL3A1, COL4A1, COL6A3, FABP4, GAPDH, LAMA1, LAMA2, LAMA3, LAMA4, LAMA5, PLIN1, PNPLA2, YWHAZ
